Paper: PMC4991244
Gene lists read by software from the paper's tables and supplementary files (Rummagene). Names were converted to human gene symbols, whatever the organism studied; row order is not kept.

Column: kncl-07-03-1183848.nxml--Mutated_gene_s
Genes (8): SYNE1, LMNB1, LBR, LMNA, LEMD3, TOR1A, BANF1, LMNB2
